Gene lists read by software from the paper's tables and supplementary files (Rummagene). Names were converted to human gene symbols, whatever the organism studied; row order is not kept.

Genes (40): ADH1A, AHCYL2, ALDH5A1, ALDH7A1, AMPD3, ARNT, ASS1, CACNA1H, CHRNA5, CTH, CYP2A6, CYP2C9, DGKB, DHCR7, EHHADH, FDX2, FMO5, GATA3, GCNT4, GFUS, GOT2, GSS, GSTA4, HDC, ITPK1, LPCAT2, MMUT, NAGK, NAGS, NOG, NUDT2, PLA2G1B, PLA2G4A, PLPP1, RET, SHPK, UGT1A1, UGT1A3, UGT1A6, UROD
Column: JCMM-25-5615-s002.xlsx-S8-Unnamed_29
Caption: from the ICGC‐PACA‐AU (n = 267) was used as the external validation cohort (Table **S1**)  Table S1‐S8  Click here for additional data file

Genes (38): AKR1B1, AMPD2, ASAH1, ASMT, ASNS, BDH2, CDIPT, CHIT1, CHRNA6, CLCN2, CTH, CYP2A7, CYP2C19, DAO, DGKG, DHRS11, EHHADH, FDXR, GDF11, GDNF, GPX7, GSTA4, LCMT2, OGDHL, OSR1, PC, PIPOX, PLA2G5, PLD1, PRIM1, RRM1, SERPINB7, SUCLG2, TALDO1, UGT1A10, UGT1A3, UGT1A5, UGT2B4
Column: JCMM-25-5615-s002.xlsx-S8-Unnamed_30
Caption: from the ICGC‐PACA‐AU (n = 267) was used as the external validation cohort (Table **S1**)  Table S1‐S8  Click here for additional data file

Genes (37): ACACA, AKR1A1, AMD1, ATP1A1, CHRNA7, COMT, COX15, CYP26B1, CYP2A6, CYP2C19, CYP2D6, DAO, DIO1, FSHB, GCDH, GDNF, GLI3, GLO1, GPX6, GSTM4, INPP4B, MAT2A, NME4, OXCT2, PAX2, PLA2G12A, PLA2G12B, PLPP2, PPAT, PRIM2, RRM2, SHH, SORD, TIGAR, TRMT11, UAP1, UGT1A8
Column: JCMM-25-5615-s002.xlsx-S8-Unnamed_31
Caption: from the ICGC‐PACA‐AU (n = 267) was used as the external validation cohort (Table **S1**)  Table S1‐S8  Click here for additional data file

Genes (36): ACSM2A, ACSS3, ALDH7A1, ASPA, ATP6AP2, CHRNB1, CRABP1, CYP2A7, CYP2C19, CYP2C8, CYP2W1, DGKA, DHRS9, DIO2, GCLC, GLI3, GMPPA, GOT1, GPC3, GSTM4, GUCY2D, HMBS, HSD11B1, LDHAL6B, MAOB, MPST, NME5, PAX8, PLA2G4B, PLCE1, PLD2, RENBP, SIX1, SMPD1, TKT, UGT1A7
Column: JCMM-25-5615-s002.xlsx-S8-Unnamed_32
Caption: from the ICGC‐PACA‐AU (n = 267) was used as the external validation cohort (Table **S1**)  Table S1‐S8  Click here for additional data file

Genes (35): ACOX3, ACSM5, ALDH6A1, AOC1, AWAT2, B4GALT6, CHIA, CHRNB2, CP, CRABP2, CYP2C8, DCT, DIO3, DPYS, GPC3, GREB1L, GSTK1, GSTM3, HSD11B2, LDHA, LDHAL6A, MAOA, MYB, NME1, PDGFA, PFKP, PLA2G1B, PLPP3, POLD4, PTDSS2, SIX4, TP53I3, TYRP1, UGT1A10, UGT1A6
Column: JCMM-25-5615-s002.xlsx-S8-Unnamed_33
Caption: from the ICGC‐PACA‐AU (n = 267) was used as the external validation cohort (Table **S1**)  Table S1‐S8  Click here for additional data file

Genes (34): ACACB, ACSL1, ATIC, BACE2, CBR1, CHRNB3, CPS1, CYP11A1, CYP2B6, DDC, DGAT1, DKK3, DNMT3L, DTYMK, GMPPB, GPX5, GREB1L, GREM1, GSTM3, HSD17B1, INMT, L2HGDH, LIPC, NPL, NPPC, PDGFB, PGM2L1, PIP5K1C, PLA2G2F, SMO, SPTLC2, TAT, TYMP, UGT2A3
Column: JCMM-25-5615-s002.xlsx-S8-Unnamed_34
Caption: from the ICGC‐PACA‐AU (n = 267) was used as the external validation cohort (Table **S1**)  Table S1‐S8  Click here for additional data file

Genes (30): ACAA1, ACACA, AGL, BCO1, CHRNB4, CTPS1, CYP11B1, CYP2B6, DDT, DGKI, DKKL1, DPYD, GREM1, GSTM2, GZF1, HSD17B11, MIF, NME2, P4HA3, PCYT2, PDGFD, PDGFRB, PIK3C3, SOX8, SPTLC1, TDO2, TXNDC12, UGP2, UGT1A4, UGT1A8
Column: JCMM-25-5615-s002.xlsx-S8-Unnamed_35
Caption: from the ICGC‐PACA‐AU (n = 267) was used as the external validation cohort (Table **S1**)  Table S1‐S8  Click here for additional data file

Genes (30): ALDH1B1, BCO2, CBR3, CDS1, CHRND, CPT2, CYP11B2, DGUOK, DUOX1, EARS2, ETHE1, GALK2, GPX1, GSTM2, HAAO, HES1, HSD17B12, LCLAT1, NAA80, PDGFRB, PIK3C2B, PKLR, POLA1, PPARD, SMPD3, SOX9, UGT1A5, UGT1A7, UGT2A3, UMPS
Column: JCMM-25-5615-s002.xlsx-S8-Unnamed_36
Caption: from the ICGC‐PACA‐AU (n = 267) was used as the external validation cohort (Table **S1**)  Table S1‐S8  Click here for additional data file

Genes (30): AGPAT3, AKR1B1, BMP2, CHRNE, CPT1B, CYP17A1, CYP2U1, DUOX2, ENTPD8, FMO1, GATM, GFUS, GPAT3, GPX2, HES5, HSD17B14, KDSR, KYNU, PIK3C2G, PNMT, POLR3C, PPARG, PRKX, SI, UCK2, UGT1A4, UGT1A6, UGT2A3, UGT2B17, VEGFA
Column: JCMM-25-5615-s002.xlsx-S8-Unnamed_37
Caption: from the ICGC‐PACA‐AU (n = 267) was used as the external validation cohort (Table **S1**)  Table S1‐S8  Click here for additional data file

Genes (29): AADAT, ACOX1, AGPAT4, ALDH1A1, ALDH2, BMP5, CHRNG, CYP19A1, CYP2A13, DCT, EGR1, FMO2, GPX3, HNF1B, HSD17B2, LDHAL6A, MGLL, NME3, PGM1, PIP4K2A, PLA2G1B, POLE2, PROM1, RAP1A, TK1, UGT1A1, UGT2A1, UGT8, WNT2B
Column: JCMM-25-5615-s002.xlsx-S8-Unnamed_38
Caption: from the ICGC‐PACA‐AU (n = 267) was used as the external validation cohort (Table **S1**)  Table S1‐S8  Click here for additional data file

Genes (30): ASAH2, BMP6, CMAS, CRHBP, CYP1A1, CYP3A7, ECI2, EPRS1, FDX1, GBE1, GIPC1, GPAT4, HOXA11, HSD17B3, IDH2, LCMT1, LTA4H, OTC, PGS1, PIK3C2A, PKM, POLD1, POLR3G, RET, RETSAT, RGCC, TK2, TPH2, UGT1A4, WNT4
Column: JCMM-25-5615-s002.xlsx-S8-Unnamed_39
Caption: from the ICGC‐PACA‐AU (n = 267) was used as the external validation cohort (Table **S1**)  Table S1‐S8  Click here for additional data file

Genes (30): ACMSD, ACOT12, ALDH9A1, CACNA1H, CRHR1, CYP1A2, ECI1, FDX2, GPX4, HOXB7, HOXC11, HSD17B6, LYPLA1, MC1R, PGM3, POLD2, POLR3F, PRODH2, PTEN, PTGES, RDH12, SCX, SERPINB7, TPO, UGT1A1, UGT1A3, UGT1A9, UGT2B15, UPP1, WT1
Column: JCMM-25-5615-s002.xlsx-S8-Unnamed_40
Caption: from the ICGC‐PACA‐AU (n = 267) was used as the external validation cohort (Table **S1**)  Table S1‐S8  Click here for additional data file

Genes (26): ACSL3, ALDH3A2, CES1, CRHR2, CYP1B1, CYP3A7, FDXR, G6PC2, GNPDA1, GPX5, GSTM5, HOXD11, HSD17B7, ID2, IDH1, LRAT, OAT, PIP4K2C, PLA2G1B, POLE, PRUNE1, SERPINB7, SHH, TH, UGT1A3, UGT2A1
Column: JCMM-25-5615-s002.xlsx-S8-Unnamed_41
Caption: from the ICGC‐PACA‐AU (n = 267) was used as the external validation cohort (Table **S1**)  Table S1‐S8  Click here for additional data file

Genes (25): ACSL4, ADPRM, CAD, CGA, CKM, CRYM, CYP21A2, CYP3A43, FAH, FFAR3, GANC, GMPPA, GPX1, HSD17B8, ID3, ILK, MINPP1, MPST, OPLAH, PNPLA3, RDH11, SERPINF2, SIX1, UGT1A10, UGT1A3
Column: JCMM-25-5615-s002.xlsx-S8-Unnamed_42
Caption: from the ICGC‐PACA‐AU (n = 267) was used as the external validation cohort (Table **S1**)  Table S1‐S8  Click here for additional data file

Genes (23): ACY1, CDIPT, CES1, CGB3, CMPK2, CTSH, CYP26A1, CYP4A22, FSHB, G6PC1, GCLM, GPI, GSTM5, HSD3B1, IPPK, IRX1, MYO5A, PDE4B, PLPP1, SIX2, SUCO, UGT1A5, UGT1A8
Column: JCMM-25-5615-s002.xlsx-S8-Unnamed_43
Caption: from the ICGC‐PACA‐AU (n = 267) was used as the external validation cohort (Table **S1**)  Table S1‐S8  Click here for additional data file

Genes (22): CHAT, CYP26B1, CYP2A6, DGKQ, ECE1, GFI1, GGT6, GMPPB, GPX2, HEMK2, HSD3B2, IRX2, PIK3CA, PLPP2, POLR1E, SAT2, SIX4, TGFB1, UGP2, UGT1A10, UGT1A7, UGT1A9
Column: JCMM-25-5615-s002.xlsx-S8-Unnamed_44
Caption: from the ICGC‐PACA‐AU (n = 267) was used as the external validation cohort (Table **S1**)  Table S1‐S8  Click here for additional data file

Genes (22): AGPAT1, ALDH9A1, ANPEP, CDS2, CHST8, CYP26C1, CYP2A7, EDNRB, GPX3, GSTA1, HFE, IRX3, LHB, NAT2, NFE2L2, NT5C1A, PDE3B, PGM1, PIK3CB, SMO, TGFB3, UGT1A8
Column: JCMM-25-5615-s002.xlsx-S8-Unnamed_45
Caption: from the ICGC‐PACA‐AU (n = 267) was used as the external validation cohort (Table **S1**)  Table S1‐S8  Click here for additional data file

Genes (22): AGPAT2, ALDH3A2, CHST9, CYP27C1, CYP4A22, DGKB, EGFR, GGT7, GPX4, HIF1A, ITGA8, KIF26B, MED1, OCA2, PDE4A, PIK3CD, POLR3A, SOX8, UCN, UGT1A6, UGT1A7, UGT2B10
Column: JCMM-25-5615-s002.xlsx-S8-Unnamed_46
Caption: from the ICGC‐PACA‐AU (n = 267) was used as the external validation cohort (Table **S1**)  Table S1‐S8  Click here for additional data file

Genes (22): CEL, CKMT1B, CLCN2, CYP2C18, CYP4F3, DCTD, DGKG, DHRS4, GALR1, GSTA1, GSTA2, GSTO2, HSD11B1, KIF26B, KLHL3, NUDT2, PAM, PLCG1, PPARGC1A, SOX9, UGT2B7, VIM
Column: JCMM-25-5615-s002.xlsx-S8-Unnamed_47
Caption: from the ICGC‐PACA‐AU (n = 267) was used as the external validation cohort (Table **S1**)  Table S1‐S8  Click here for additional data file

Genes (22): ALDH3A1, CMA1, CYP1A1, CYP2C8, GALR2, GGT5, GMPR2, GPAT2, HSD11B2, LAMA5, LAMB2, PGAM1, PLA2G4E, PLCG2, PLPP3, POLR2B, PYCR3, RDH8, STAT1, UGT1A6, UGT2B4, VSIR
Column: JCMM-25-5615-s002.xlsx-S8-Unnamed_48
Caption: from the ICGC‐PACA‐AU (n = 267) was used as the external validation cohort (Table **S1**)  Table S1‐S8  Click here for additional data file

Genes (22): COLQ, CYP1A2, CYP2C9, DGKA, G6PD, GAA, GALR3, GAMT, HSD17B1, LGR4, LIPF, LTC4S, MAOB, PDE6C, PLCZ1, PMEL, POLR2A, REST, TACSTD2, UCK1, UGT1A5, WNT4
Column: JCMM-25-5615-s002.xlsx-S8-Unnamed_49
Caption: from the ICGC‐PACA‐AU (n = 267) was used as the external validation cohort (Table **S1**)  Table S1‐S8  Click here for additional data file

Genes (20): ADH7, COMT, CYP2D6, DCK, DGKI, GCGR, GGT6, GPI, GSTA2, GSTK1, HSD17B11, LHX1, ODC1, PDE6D, PI4KB, PON3, PRODH, SCARB1, UGT2B17, VEGFA
Column: JCMM-25-5615-s002.xlsx-S8-Unnamed_50
Caption: from the ICGC‐PACA‐AU (n = 267) was used as the external validation cohort (Table **S1**)  Table S1‐S8  Click here for additional data file

Genes (19): ADH6, AKR1C2, ALDH4A1, CORIN, CYP2S1, GGT7, GHR, HSD17B12, LIF, MAOA, PDE4D, PHOSPHO1, PIK3CG, POLR2D, RAPGEF2, SRD5A1, UGT2B15, UGT2B17, WNT2B
Column: JCMM-25-5615-s002.xlsx-S8-Unnamed_51
Caption: from the ICGC‐PACA‐AU (n = 267) was used as the external validation cohort (Table **S1**)  Table S1‐S8  Click here for additional data file

Genes (19): AKR1C1, AOX1, CKMT2, CPA3, CYP3A4, GGT5, GHRHR, HSD17B14, INPP5E, LCLAT1, LRRK2, MYC, PDE6A, POLR2C, SLC24A5, SRD5A2, UGT2A1, UGT2B15, WNT4
Column: JCMM-25-5615-s002.xlsx-S8-Unnamed_52
Caption: from the ICGC‐PACA‐AU (n = 267) was used as the external validation cohort (Table **S1**)  Table S1‐S8  Click here for additional data file

Genes (17): ALDH1A2, ALDH3A1, CPE, CYP1A1, CYP3A5, GHSR, HPGDS, HSD17B2, LZTS2, NF1, OCRL, PRIM1, PYCR2, SLC45A2, SRD5A3, UCK1, WNT9B
Column: JCMM-25-5615-s002.xlsx-S8-Unnamed_53
Caption: from the ICGC‐PACA‐AU (n = 267) was used as the external validation cohort (Table **S1**)  Table S1‐S8  Click here for additional data file

Genes (18): ADH7, CPQ, CYP3A43, CYP3A7, GIPR, GPAT3, HSD17B3, MAGED1, NIPBL, ODC1, PI4KA, PLA2G2C, PRIM2, SLC7A11, STAR, UGT1A5, UPB1, WT1
Column: JCMM-25-5615-s002.xlsx-S8-Unnamed_54
Caption: from the ICGC‐PACA‐AU (n = 267) was used as the external validation cohort (Table **S1**)  Table S1‐S8  Click here for additional data file

Genes (16): AK5, CRABP1, CYP1A2, CYP46A1, DHRS4L2, GLP1R, GNPAT, GSTK1, HSD17B6, MYC, NKX3-1, PTGDS, SP1, STARD3, TXNRD2, WWTR1
Column: JCMM-25-5615-s002.xlsx-S8-Unnamed_55
Caption: from the ICGC‐PACA‐AU (n = 267) was used as the external validation cohort (Table **S1**)  Table S1‐S8  Click here for additional data file

Genes (16): CMPK1, CRABP2, CYP1B1, CYP2A6, DGAT1, GLP2R, GMPR, HSD17B7, LPCAT4, NOG, NPHS2, PLA2G2D, RDH16, SQOR, STARD3NL, YAP1
Column: JCMM-25-5615-s002.xlsx-S8-Unnamed_56
Caption: from the ICGC‐PACA‐AU (n = 267) was used as the external validation cohort (Table **S1**)  Table S1‐S8  Click here for additional data file

Genes (15): ADH6, CRH, CYP2A7, DGAT2, GPER1, HSD17B8, NME5, NPHP3, OSR1, PLA2G12A, PLA2G4E, POLR3K, STAR, TSPO, UGT1A9
Column: JCMM-25-5615-s002.xlsx-S8-Unnamed_57
Caption: from the ICGC‐PACA‐AU (n = 267) was used as the external validation cohort (Table **S1**)  Table S1‐S8  Click here for additional data file

Genes (15): ADH7, CRHBP, DGKQ, GPAT4, GUCY2C, HSD3B1, NPNT, OSR2, PDE7B, RDH5, RRM2B, TBXAS1, TH, TSPOAP1, UGT2A1
Column: JCMM-25-5615-s002.xlsx-S8-Unnamed_58
Caption: from the ICGC‐PACA‐AU (n = 267) was used as the external validation cohort (Table **S1**)  Table S1‐S8  Click here for additional data file

Genes (14): ALDH1A3, CHKA, CRYM, CYP1A2, DHRS11, GUCY2D, HSD3B2, OSR1, PAX2, PDE5A, PNP, TIGAR, UGT2B10, WNT4
Column: JCMM-25-5615-s002.xlsx-S8-Unnamed_59
Caption: from the ICGC‐PACA‐AU (n = 267) was used as the external validation cohort (Table **S1**)  Table S1‐S8  Click here for additional data file

Genes (13): ADH6, ALDH3B1, CTSG, DHRS2, GUCY2F, IFNG, PAX2, PAX8, PLPP1, POLD4, POLR1B, TRPC1, UGT2B7
Column: JCMM-25-5615-s002.xlsx-S8-Unnamed_60
Caption: from the ICGC‐PACA‐AU (n = 267) was used as the external validation cohort (Table **S1**)  Table S1‐S8  Click here for additional data file

Genes (13): ALDH3B2, CTSZ, DHRS3, GUCY1A2, HCRTR1, IL1B, PAX8, PDGFA, PLPP2, PNPLA4, TYR, UGT2A1, UPP2
Column: JCMM-25-5615-s002.xlsx-S8-Unnamed_61
Caption: from the ICGC‐PACA‐AU (n = 267) was used as the external validation cohort (Table **S1**)  Table S1‐S8  Click here for additional data file

Genes (13): ALDH1A3, CTPS2, CYP11A1, CYP3A43, DHRS9, FHIT, HCRTR2, LHB, LYPLA2, PBX1, PDGFB, TYRP1, UGT2B4
Column: JCMM-25-5615-s002.xlsx-S8-Unnamed_62
Caption: from the ICGC‐PACA‐AU (n = 267) was used as the external validation cohort (Table **S1**)  Table S1‐S8  Click here for additional data file

Genes (13): ADCY3, ALDH3B1, CYP11B1, DKK3, HSD17B1, MED1, PDGFRA, PDGFRB, PLA2G2C, POLR2J2, UGT1A7, UGT1A9, UGT2B17
Column: JCMM-25-5615-s002.xlsx-S8-Unnamed_63
Caption: from the ICGC‐PACA‐AU (n = 267) was used as the external validation cohort (Table **S1**)  Table S1‐S8  Click here for additional data file

Genes (13): ADCY2, AGPAT1, ALDH3B2, CDA, CYP11B2, DHDH, ECE1, IDE, NFKB1, PDGFRB, PGF, UGT1A8, UGT2B15
Column: JCMM-25-5615-s002.xlsx-S8-Unnamed_64
Caption: from the ICGC‐PACA‐AU (n = 267) was used as the external validation cohort (Table **S1**)  Table S1‐S8  Click here for additional data file

Genes (11): ADCY1, CYP17A1, CYP3A43, EGR1, GSTO2, IGF1R, NT5M, PKD1, PLA2G2D, POR, WNT5A
Column: JCMM-25-5615-s002.xlsx-S8-Unnamed_65
Caption: from the ICGC‐PACA‐AU (n = 267) was used as the external validation cohort (Table **S1**)  Table S1‐S8  Click here for additional data file

Genes (11): CYP19A1, DUT, ESR1, INHBA, LPCAT2, PKD2, POLA1, PPARGC1A, UGT1A9, UGT2B10, ZEB2
Column: JCMM-25-5615-s002.xlsx-S8-Unnamed_66
Caption: from the ICGC‐PACA‐AU (n = 267) was used as the external validation cohort (Table **S1**)  Table S1‐S8  Click here for additional data file

Genes (11): CYP1A1, FDX1, GSTO2, INSR, PDE3A, PLA2G12A, POLR3H, POU3F3, PRKX, RDH8, UGT2B7
Column: JCMM-25-5615-s002.xlsx-S8-Unnamed_67
Caption: from the ICGC‐PACA‐AU (n = 267) was used as the external validation cohort (Table **S1**)  Table S1‐S8  Click here for additional data file

Genes (10): AGPAT2, CYP1A2, FDX2, LEPR, PDE2A, PTCH1, REST, UCKL1, UGT2B10, UGT2B4
Column: JCMM-25-5615-s002.xlsx-S8-Unnamed_68
Caption: from the ICGC‐PACA‐AU (n = 267) was used as the external validation cohort (Table **S1**)  Table S1‐S8  Click here for additional data file

Genes (11): CYP1B1, FDXR, LHCGR, PDE1C, PLD1, POLR2J3, RDH10, SALL1, SCARB1, UGT2B17, UGT2B7
Column: JCMM-25-5615-s002.xlsx-S8-Unnamed_69
Caption: from the ICGC‐PACA‐AU (n = 267) was used as the external validation cohort (Table **S1**)  Table S1‐S8  Click here for additional data file

Genes (11): ADSS1, CHKB, CYP21A2, FSHB, MC3R, POLR1A, RET, SHH, SLC44A4, UGT2B15, UGT2B4
Column: JCMM-25-5615-s002.xlsx-S8-Unnamed_70
Caption: from the ICGC‐PACA‐AU (n = 267) was used as the external validation cohort (Table **S1**)  Table S1‐S8  Click here for additional data file

Genes (10): ADA, CYP26A1, HSD17B1, MC4R, PISD, POLR3B, ROBO2, SIX1, SLC5A7, UGT2B17
Column: JCMM-25-5615-s002.xlsx-S8-Unnamed_71
Caption: from the ICGC‐PACA‐AU (n = 267) was used as the external validation cohort (Table **S1**)  Table S1‐S8  Click here for additional data file

Genes (10): CYP26B1, ENTPD4, ENTPD8, HSD17B11, MC5R, PLD2, SALL1, SIX2, SRD5A1, UGT2B15
Column: JCMM-25-5615-s002.xlsx-S8-Unnamed_72
Caption: from the ICGC‐PACA‐AU (n = 267) was used as the external validation cohort (Table **S1**)  Table S1‐S8  Click here for additional data file

Genes (9): CYP26C1, HSD17B12, ITPA, MCHR1, PCYT1B, POLE2, SHH, SIX4, SRD5A2
Column: JCMM-25-5615-s002.xlsx-S8-Unnamed_73
Caption: from the ICGC‐PACA‐AU (n = 267) was used as the external validation cohort (Table **S1**)  Table S1‐S8  Click here for additional data file

Genes (9): CYP27A1, GPAT2, HSD17B14, MLNR, PDE8A, POLR1C, SIX1, SMAD4, SRD5A3
Column: JCMM-25-5615-s002.xlsx-S8-Unnamed_74
Caption: from the ICGC‐PACA‐AU (n = 267) was used as the external validation cohort (Table **S1**)  Table S1‐S8  Click here for additional data file

Genes (9): CYP27B1, HSD17B2, LCAT, MTNR1A, PDE9A, POLE4, SIX2, SMO, STAR
Column: JCMM-25-5615-s002.xlsx-S8-Unnamed_75
Caption: from the ICGC‐PACA‐AU (n = 267) was used as the external validation cohort (Table **S1**)  Table S1‐S8  Click here for additional data file

Genes (9): CRLS1, CYP27C1, HSD17B3, NPR1, PDE1B, RRM1, SIX4, SOX4, STARD3
Column: JCMM-25-5615-s002.xlsx-S8-Unnamed_76
Caption: from the ICGC‐PACA‐AU (n = 267) was used as the external validation cohort (Table **S1**)  Table S1‐S8  Click here for additional data file

Genes (9): CYP2C18, GPD2, HSD17B4, NPR2, NUDT9, RRM2, SMAD4, SOX8, STARD3NL
Column: JCMM-25-5615-s002.xlsx-S8-Unnamed_77
Caption: from the ICGC‐PACA‐AU (n = 267) was used as the external validation cohort (Table **S1**)  Table S1‐S8  Click here for additional data file

Genes (8): CYP2C8, HSD17B6, NPR3, POLD1, POLR3D, SMO, SOX9, STC2
Column: JCMM-25-5615-s002.xlsx-S8-Unnamed_78
Caption: from the ICGC‐PACA‐AU (n = 267) was used as the external validation cohort (Table **S1**)  Table S1‐S8  Click here for additional data file

Genes (8): CYP2C9, GDA, HSD17B7, NPY4R2, NT5C3A, SOX17, STAT1, TG
Column: JCMM-25-5615-s002.xlsx-S8-Unnamed_79
Caption: from the ICGC‐PACA‐AU (n = 267) was used as the external validation cohort (Table **S1**)  Table S1‐S8  Click here for additional data file

Genes (8): CYP2D6, DPYS, HSD17B8, NQO2, POLD2, SOX8, TACSTD2, TNF
Column: JCMM-25-5615-s002.xlsx-S8-Unnamed_80
Caption: from the ICGC‐PACA‐AU (n = 267) was used as the external validation cohort (Table **S1**)  Table S1‐S8  Click here for additional data file

Genes (8): CYP2R1, DPYD, HSD3B1, NR3C1, POLE, SOX9, TCF21, TPO
Column: JCMM-25-5615-s002.xlsx-S8-Unnamed_81
Caption: from the ICGC‐PACA‐AU (n = 267) was used as the external validation cohort (Table **S1**)  Table S1‐S8  Click here for additional data file

Genes (8): CYP2S1, HSD3B2, NRDC, PDE6B, SPRY1, TRERF1, TYMP, VANGL2
Column: JCMM-25-5615-s002.xlsx-S8-Unnamed_82
Caption: from the ICGC‐PACA‐AU (n = 267) was used as the external validation cohort (Table **S1**)  Table S1‐S8  Click here for additional data file

Genes (8): CYP3A4, LHB, OXTR, PDE7A, STAT1, TSPO, UMPS, VEGFA
Column: JCMM-25-5615-s002.xlsx-S8-Unnamed_83
Caption: from the ICGC‐PACA‐AU (n = 267) was used as the external validation cohort (Table **S1**)  Table S1‐S8  Click here for additional data file

Genes (8): CYP3A5, LRAT, PIK3R1, PRPS1, TCF21, TSPOAP1, UCK2, WNK4
Column: JCMM-25-5615-s002.xlsx-S8-Unnamed_84
Caption: from the ICGC‐PACA‐AU (n = 267) was used as the external validation cohort (Table **S1**)  Table S1‐S8  Click here for additional data file

Genes (8): CYP3A7, MED1, PKM, POLR1E, POLR3GL, TFAP2B, VDR, WNT1
Column: JCMM-25-5615-s002.xlsx-S8-Unnamed_85
Caption: from the ICGC‐PACA‐AU (n = 267) was used as the external validation cohort (Table **S1**)  Table S1‐S8  Click here for additional data file

Genes (8): CYP46A1, PAICS, PDGFRA, PRLR, TK1, UMOD, WNT11, WNT4
Column: JCMM-25-5615-s002.xlsx-S8-Unnamed_86
Caption: from the ICGC‐PACA‐AU (n = 267) was used as the external validation cohort (Table **S1**)  Table S1‐S8  Click here for additional data file

Genes (7): DDO, NT5C1A, NT5E, PLB1, PTH1R, WNT2B, WNT4
Column: JCMM-25-5615-s002.xlsx-S8-Unnamed_87
Caption: from the ICGC‐PACA‐AU (n = 267) was used as the external validation cohort (Table **S1**)  Table S1‐S8  Click here for additional data file

Genes (7): DGAT1, PLEKHA1, POLR2B, PTH2R, TK2, WNT4, WNT7B
Column: JCMM-25-5615-s002.xlsx-S8-Unnamed_88
Caption: from the ICGC‐PACA‐AU (n = 267) was used as the external validation cohort (Table **S1**)  Table S1‐S8  Click here for additional data file

Genes (7): DGAT2, PNPLA4, POLR3A, RAMP1, UPP1, WNT6, WNT9B
Column: JCMM-25-5615-s002.xlsx-S8-Unnamed_89
Caption: from the ICGC‐PACA‐AU (n = 267) was used as the external validation cohort (Table **S1**)  Table S1‐S8  Click here for additional data file

Genes (6): DGKQ, ENTPD6, PPARGC1A, RAMP2, WNT7B, WT1
Column: JCMM-25-5615-s002.xlsx-S8-Unnamed_90
Caption: from the ICGC‐PACA‐AU (n = 267) was used as the external validation cohort (Table **S1**)  Table S1‐S8  Click here for additional data file

Genes (7): DHCR7, ENTPD5, POLR2A, RBP1, RXFP2, WNT9B, WWTR1
Column: JCMM-25-5615-s002.xlsx-S8-Unnamed_91
Caption: from the ICGC‐PACA‐AU (n = 267) was used as the external validation cohort (Table **S1**)  Table S1‐S8  Click here for additional data file

Genes (6): DHRS11, ENTPD3, RBP4, SCTR, WT1, YAP1
Column: JCMM-25-5615-s002.xlsx-S8-Unnamed_92
Caption: from the ICGC‐PACA‐AU (n = 267) was used as the external validation cohort (Table **S1**)  Table S1‐S8  Click here for additional data file

Genes (6): DHRS2, ENTPD1, POLR2D, RDH10, SEC61B, WWTR1
Column: JCMM-25-5615-s002.xlsx-S8-Unnamed_93
Caption: from the ICGC‐PACA‐AU (n = 267) was used as the external validation cohort (Table **S1**)  Table S1‐S8  Click here for additional data file

Genes (6): DCK, DHRS3, NT5C1B, RDH11, SHBG, ZMPSTE24
Column: JCMM-25-5615-s002.xlsx-S8-Unnamed_94
Caption: from the ICGC‐PACA‐AU (n = 267) was used as the external validation cohort (Table **S1**)  Table S1‐S8  Click here for additional data file

Genes (5): DHRS9, NT5C, POLR2C, RDH12, SHC1
Column: JCMM-25-5615-s002.xlsx-S8-Unnamed_95
Caption: from the ICGC‐PACA‐AU (n = 267) was used as the external validation cohort (Table **S1**)  Table S1‐S8  Click here for additional data file

Genes (5): ADCY8, DIO1, NME7, RDH13, SLC40A1
Column: JCMM-25-5615-s002.xlsx-S8-Unnamed_96
Caption: from the ICGC‐PACA‐AU (n = 267) was used as the external validation cohort (Table **S1**)  Table S1‐S8  Click here for additional data file

Genes (5): ADCY9, AK3, DIO2, RDH14, SULT2B1
Column: JCMM-25-5615-s002.xlsx-S8-Unnamed_97
Caption: from the ICGC‐PACA‐AU (n = 267) was used as the external validation cohort (Table **S1**)  Table S1‐S8  Click here for additional data file

Genes (5): ADCY6, DIO3, POLR1H, RDH16, THRA
Column: JCMM-25-5615-s002.xlsx-S8-Unnamed_98
Caption: from the ICGC‐PACA‐AU (n = 267) was used as the external validation cohort (Table **S1**)  Table S1‐S8  Click here for additional data file

Paper: PMC8184720 (part 2 of 2)
